Paper: PMC9022214
Gene lists read by software from the paper's tables and supplementary files (Rummagene). Names were converted to human gene symbols, whatever the organism studied; row order is not kept.

Column: hoac016_suppltable_iii.docx-0-Gene_symbol
Caption: according to their RRA score. The full set of selected genes is presented in **Supplementary Table SIII**  Click here for additional data file
Genes (252): PRKCQ, IDO1, IGFBP1, GALNT4, SLC16A6, KRT7, MMP9, ATP6V1A, ATP6V0E2, PRUNE2, IMPA2, TRA, KCNK7, MT1H, HPGD, NNMT, STAR, NDRG1, CRABP2, CLDN4, GABARAPL1, ID4, NDRG2, ADAMTS1, SLC1A1, OLFM4, ANXA4, CRISP3, CXCL14, CD55, PAQR4, AMIGO2, BCL6, NDC80, SLPI, CTNNA2, KCNG1, NRG2, SLC15A1, GDF15, DYNLT3, DPP4, RASSF2, KIF4A, DUOX1, STEAP4, GPX3, KHDRBS3, CEBPD, CXCL6, LYPD3, THBD, HAL, TBC1D2, MSX1, LAMB3, ARID5B, PMEPA1, CYP3A5, CREB3L1, PTGS2, SERPINA5, BARD1, ANXA2, HEY1, CXCL13, MT1G, ADAMTS8, APOD, ABCC3, ECI2, OPRK1, DEPTOR, PPARGC1A, OFD1, PLAAT3, AQP3, CKB, OLFM1, LMCD1, DDX52, DHRS3, CEP55, DKK1, CYP2J2, XCL2, EDNRB, EDN3, BUB1B, TTC21B, FXYD2, FOSL2, KIF20A, RPRM, MYL9, CALB2, ASS1, ANG, GNLY, HLA-DOB, LRRC17, CAPN6, SLC7A1, GLIPR1, ARG2, CD7, SPDEF, CES1, TRH, MMP26, ECM1, COTL1, PAEP, GREM2, TSPAN8, RNASE4, CORO1A, RAD54B, AIMP1, KMO, TH, MTCL1, PROS1, ANK3, COL16A1, CTSW, PLAAT4, DLGAP5, CLDN10, THBS2, SNX10, GALNT12, TCN1, EPHB3, HEY2, SPP1, COMP, MRPS2, G0S2, LRFN4, MAOA, GBP2, MFAP5, BIRC3, NR4A2, TAGLN, EVC, GAS1, KLRC1, P3H2, KCNJ2, EMCN, S100A1, AGR2, ACTA2, GAREM1, TOP2A, ASPM, HABP2, PTPRZ1, MMP7, KIF11, SORD, SOD2, IL1B, MT2A, CATSPERB, PROM1, NKG7, LMOD1, ARHGDIB, ANO1, TIMP3, MPPED2, PTGER2, CYBRD1, PBK, CBR3, ACADSB, XCL1, IGF2, CXCL8, GAST, ARHGAP45, SYNE2, LIF, EFEMP1, RRAS, WHRN, RARRES1, MMP10, MFAP2, PENK, VCAM1, PTPRR, C1R, RANBP17, LRP4, PSMB10, CDA, S100A4, IL2RB, ENPEP, POSTN, COBL, ABLIM3, HBG1, HAND2, MAP2K6, SCGB2A2, ADRA2A, IER3, CP, PLA1A, CFD, CCNB2, IL15, SOX17, DEFB1, FGB, C4BPA, ALDH1A3, TACC3, ALPL, MAP3K5, MUC5B, SLC38A1, EFNA1, CDC20, ATP1B1, ADGRG2, SERPING1, SFRP4, POLD4, SLC15A2, CSRP2, C3, GZMA, S100P, MUC16, PRC1, LRRC1, AOX1, DEPP1, GPRC5C, CENPE, IDH1, HSD11B2, GADD45A, CLU, TNFRSF11B, HPSE

Column: hoac016_suppltable_iv.xlsx-studies_arrays_all-Name
Caption: dysregulated in our meta-analysis, while C4BPA, PAEP and MAOA remained significant after FDR correction (**Supplementary Table SIV**)  Click here for additional data file
Genes (110): LRRC1, CP, HEY1, MRPS2, MSX1, S100A1, EFNA1, SCGB2A2, DDX52, DHRS3, SLC16A6, FOSL2, ARG2, APOD, RANBP17, CDA, ACTA2, RPRM, EDNRB, SORD, ARHGAP45, ECM1, CAPN6, ANG, POLD4, CRISP3, HABP2, PAEP, AQP3, ANK3, IL15, MAP2K6, CORO1A, ATP1B1, MYL9, DUOX1, MFAP2, RRAS, DEPP1, ASS1, IGF2, ACADSB, PSMB10, ID4, PTGER2, OLFM1, ABCC3, ARHGDIB, IER3, TAGLN, SLC1A1, COBL, GREM2, C4BPA, KHDRBS3, CTSW, GNLY, MAOA, PTPRR, G0S2, IGFBP1, GZMA, ECI2, GPRC5C, CLDN10, GABARAPL1, FXYD2, SLC15A1, CRABP2, PRUNE2, IL2RB, TBC1D2, ATP6V1A, OFD1, MFAP5, SOD2, BUB1B, GBP2, HLA-DOB, SLC38A1, NKG7, GDF15, STEAP4, CTNNA2, BARD1, CD7, SERPINA5, ENPEP, DYNLT3, LRFN4, SOX17, TCN1, LMCD1, GAREM1, S100A4, COTL1, SLC15A2, IMPA2, SYNE2, GAST, MAP3K5, MMP26, BCL6, DKK1, BIRC3, LIF, RAD54B, GALNT4, MMP10, ALPL
